Source: Rummagene, which extracts columns of genes from supplementary tables. Genes are given as human symbols even where the study used another organism, and not in the table's order.

Genes (96): PDPK1, IL1RN, DPP4, RBP1, SGK2, MMP9, SGK3, DHCR7, UTS2, APOE, TFAM, UTRN, PIGF, CHN2, BDNF, CD160, NGF, COG2, ADAM17, CDH1, LIMK2, CD40, ASPA, CD28, LRP2, VEGFC, DDIT3, CDKN1A, PPARA, UNC13B, ADM, CDH2, USF2, UHRF1, ADRA2B, SLC22A6, CYP1A1, KMT2C, VEGFA, SHBG, CCL20, CNR1, UCP1, SLC12A3, SPON2, ACVRL1, JAZF1, CTSH, SIRT1, HYOU1, CYP2C19, NFE2L2, C5, ERBB4, CYP2J2, ADIPOR1, IL18, RHO, TM6SF2, VIP, AHSG, ROMO1, NOX4, APOA1, S100A12, COLEC12, MIF, APOC1, SLC2A2, VDR, CRK, TSC22D1, WT1, CMA1, VWF, ACE, ZEB2, CCR5, ACVR1C, API5, AGTR1, XRCC1, B2M, DGKH, SOD2, FABP2, APOA5, SLMAP, CLOCK, GDF15, PTH1R, CHI3L1, IL4, TNFRSF11B, LMNA, TCF7L2
Column: 41598_2017_7238_MOESM3_ESM.xls-4a_Enrichement_of_Positive_Gene-Gene
Caption: Supplementary Table 4

Genes (87): FPR1, ABCG1, MAFB, BAAT, GPX1, MPO, CCR2, GIP, VCAM1, ADIPOQ, DPP4, IL18, GLO1, VEGFA, TIMP3, ALOX5AP, IL6, PTX3, ANGPTL2, HDAC9, FKBP2, CCR5, CRP, IRAK4, PLTP, CAPN10, SCARB1, NPY, HP, PARP1, PON2, MMP9, IRS2, CITED2, ACSL1, CHI3L1, APOA5, UCP2, PPARA, CCL2, ABCA1, LPA, TCF7L2, BMP2, CD4, FGF21, CX3CL1, HGF, SIRT1, MTHFR, CETP, TLR4, MMP2, CD36, NLRP3, PCSK9, LPL, TXN, PLA2G2A, TNFRSF11B, CD40, PRCP, PON3, MIF, CXCL5, INS, NOX4, FABP4, FABP5, DHCR7, ADAM17, TRPC6, LDLR, CYBA, FGF23, APPL1, NOS3, RBP4, NQO1, CYP1A1, TXNIP, FMO3, PPARG, AGER, PON1, PDGFD, B2M
Column: 41598_2017_7238_MOESM2_ESM.xls-Atherosclerosis_trends-Unnamed_0
Caption: Supplementary Table

Genes (133): CD4, EGFR, AHSA1, XRCC1, S100A12, PPIA, ALPK1, MAFB, NAGLU, HP, SLC2A4, MT1A, PPARGC1A, ADCY5, MMP2, IGF1, AHSG, VWF, HMGB1, FABP1, MAP3K5, ABCA1, PNPLA3, CRK, MPO, TNFRSF11B, LPA, PSMA6, FGF21, PPARA, CST3, PGF, GSTT1, HHEX, SIRT1, TRIB3, ACE2, SLC5A2, CDKAL1, CD247, INS, GLP1R, FABP4, GLUL, CYP7A1, ACVR1C, LDLR, PEAR1, TCF7L2, ACE, JAZF1, VDR, GIP, EBF1, GHRL, CD9, RBP4, CRP, AGXT2, ENG, POMC, ADIPOQ, APOE, NLRP3, APOH, NUCB2, AKT1, REN, MBL2, DPP4, ALDH2, GCKR, IL18, SHBG, ADIPOR1, CNDP1, FTO, ABO, APOL1, CD36, GK, BCO2, LPL, ATM, ABCG1, NTS, BNIP3, COMT, GPX1, CD40, GDF15, PHACTR1, FABP5, NQO1, APOC3, PON3, RETN, DKK1, APOB, PRCP, CYP1A1, CLOCK, PCSK9, PRDX2, TPM1, NOS3, MTHFD1L, MC4R, CETP, NPPA, PON1, GGT1, CHI3L1, APOA5, PTGS2, NAMPT, CX3CL1, AGER, PTH, G6PD, APOA1, RNLS, IL1B, ERBB2, FGF19, FGF23, PRDX1, DDIT3, MMP9, PTPN1, TXN, GYS1, NOX4
Column: 41598_2017_7238_MOESM2_ESM.xls-cardiovascular_trends-Unnamed_0
Caption: Supplementary Table

Genes (285): SIRT6, ESR1, PSMD9, ABCA1, DCXR, AKT1, LAMB2, AGT, SERPINF2, VWF, PON2, AGER, NOS3, DDIT3, BCL2, HIF1A, ZNF236, NOX1, PPARG, CMC4, CD74, TRPC1, SORBS2, ADAM10, IGFBP7, ITGAM, GHRL, APC, FTO, SOX9, SPON2, ROCK1, STAT3, PDGFRB, GNB3, HHEX, HYOU1, PSMA6, DKK1, FGF21, GFPT1, AKR1B10, STAT5A, GPC5, CD68, IGF1, UNC5B, HGF, FRMD3, MMP14, TKT, HSPA1A, AKR1B1, PFKFB2, PPARA, ABCC11, TSC1, CXCL8, CXCL16, PTGDS, NOS1, PTGS2, TCF7L2, JAZF1, TGFBR1, CCR1, WT1, UHRF1, HTR2A, ALB, NPHS1, VEGFA, CCL2, GSTM1, ADAM17, SPP1, FOXO4, GREM1, RHOD, POSTN, GSTT1, IL18, EDN1, CD36, CLCN5, CYBA, CRP, CCN2, CD2AP, COL8A2, HFE, ENPP1, PDK1, CXCL5, CUBN, SLC9A1, IRS2, ACE, EPO, SFI1, FABP1, ERRFI1, WFS1, PC, CNR2, TRPC6, CCK, SLC30A8, PARL, GHSR, B2M, ILK, TNFAIP8, COL8A1, HNF1A, NOS2, SGK1, CISH, KLF10, SOCS2, CD47, UMOD, CD69, TF, ADAMTS13, MPO, STAT1, PTH, MTHFR, DDAH1, ALDH2, HSPG2, VDR, KCNQ1, TIMP3, IL1B, PRCP, BAMBI, EIF2AK3, PON1, NFKBIA, LAP3, CCR2, SGK3, ELMO1, TGFB1, ESAM, JAK2, HMGA2, RBP4, TLR2, HPSE, MCAM, TRPV4, CAT, LRP2, G6PD, SOCS1, NOD2, GCK, IL10, LCN2, MEP1B, CCR5, EBF2, CNDP1, CNR1, HMGCS2, GLO1, SST, TLR4, FGF23, ERCC1, GGT1, SIGLEC1, CDK7, EIF4EBP1, MBL2, ENTPD1, PICK1, SLC2A2, SERPINF1, LPL, THBS1, ADIPOQ, SOD1, AQP5, LAMC1, CHIT1, PPARGC1A, NSA2, IL1RN, RCAN1, GHR, IGFBP3, GFPT2, SGK2, ALOX5AP, SPARC, TXNIP, HSPB1, APPL1, ADM, TSC2, PTX3, ERBB4, CHN2, CX3CR1, ATF4, ADCYAP1, DPP4, IL6, KLF6, TRIB3, SLC12A3, IGFBP1, EXOSC7, NGF, TNF, PDGFA, ICAM1, APOE, GAS6, CARM1, APOC3, TIMP2, PTH1R, CNDP2, MMP2, RTN1, CXCL10, EGFR, CYP2J2, NOX4, SAA1, CD80, HLA-DQA1, PLEKHH2, ERCC4, NPY, ADH1B, NLRP3, MYH9, AR, PTEN, SREBF1, LTA, CXCL11, RELA, SLC2A1, HSPA1B, ANGPTL2, TIMM44, MMP9, PTGER1, SLC2A4, FOS, ALPL, F2R, ZEB2, SUMO4, GAS1, CDKAL1, CXCL12, AHSA1, BMP4, NFE2L2, MIF, CYP24A1, HMGB1, RPS6, PTGER4, MIOX, C5, NCALD, THBS2, BASP1, RREB1, USF2, CXCL9, PARP1, CCL5, IGF2, APOL1, SUCNR1
Column: 41598_2017_7238_MOESM2_ESM.xls-nephropathy_trends-Unnamed_0
Caption: Supplementary Table

Genes (62): APOE, P2RX3, IRS2, TSPO, EDN1, TNFRSF11B, IGFBP5, XIAP, VIP, ALDH2, UNC13A, APOB, CXCR4, NGFR, HCN2, TRPV1, MME, TFAM, CD34, TNF, TRPA1, PMP22, GDNF, GLO1, UCP2, NFE2L2, AVP, ADIPOQ, VWF, VEGFA, ACE, EPO, BDNF, PON1, ADH1B, SOD2, PAK5, LPL, GGT1, NOS1, MIF, TLR4, ASPA, CNR1, NGF, MT1A, SLC2A4, MTHFR, MBP, PSMD9, TNFRSF1B, TRH, KCNJ11, CACNA1H, NOS3, AKR1B1, ERBB2, CRP, ALB, GIP, SERPINF1, PNP
Column: 41598_2017_7238_MOESM2_ESM.xls-neuropathy_trends-Unnamed_0
Caption: Supplementary Table

Genes (109): DDAH1, ANGPTL4, GSTM1, IRS1, RBP4, PON1, SRGN, RAF1, PDHX, UCP2, UCP1, AQP1, BDNF, ADM, KCNJ11, MMP9, ADK, LPO, SLMAP, C5, SPP1, ITGAM, HMGB1, VDR, GGT1, SMPD1, IGF2, XRCC1, CYP2C19, ITGA2, THBS1, FBXO8, PTX3, AHSA1, TXNIP, ADCYAP1, NUCB2, ATF4, IL18, API5, POLR2D, SERPINF1, MTHFR, ANGPT2, STAT3, MMP2, PSMD9, ACE, IGF1, ENG, AGER, ITGB3, SYVN1, GSTT1, TNFRSF11B, TNF, EPO, SOD2, TH, NOS1, CAT, TCF7L2, MYO5C, TIMP3, TIMP1, PPARGC1A, IL17A, ERAP2, VEGFA, CRK, L1CAM, SARDH, SIRT1, CCN1, INS, PPARG, SMG1, SST, CD163, PLXDC1, S100A12, AKR1B1, PIGF, GAPDH, CTSH, MAPK7, CHN2, GIPR, NFE2L2, EDN1, VEGFC, UTS2, AOC3, ADIPOQ, CYBB, CCN2, TLR4, CCL2, SOCS3, FGF21, GRB2, NAGLU, PARP1, AQP4, NOS3, DKK1, HFE, CNR1, CRP
Column: 41598_2017_7238_MOESM2_ESM.xls-retinopathy_trends-Unnamed_0
Caption: Supplementary Table

Genes (111): HNF4A, TXNIP, PTPN1, LOC102724197, KCNJ11, CAPN10, CHIT1, NCF1, CCR2, IGFBP5, NRF1, HDAC3, CCND1, CHDH, DHCR7, ADIPOQ, ERBB3, VEGFA, NGF, IGF2, AGER, DPP4, GAS1, IGFBP7, NLRP3, VWF, HMGB1, TRPV4, HPSE, HNF1A, AGT, APOC3, SYVN1, IRS2, CYP2J2, GLP1R, ACVR1C, LRP2, SIRT6, GCK, INSR, CLOCK, IRAK4, SMAD1, B2M, CAT, CUBN, PFKFB2, CRP, RBP4, BDNF, APOE, SLC7A1, HDAC9, ERRFI1, HLA-DQA1, TNF, PLTP, JAK2, PPARG, TRIB3, MTHFR, ABCG4, CHN2, CRK, CEL, HDAC4, SGK1, SIRT1, SERPINF1, SLC2A4, CCN2, CREB1, TGFB1, IL1B, CDKAL1, ACSL1, NOS3, ADCYAP1, IL18, ANGPTL2, CAV1, EGFR, ALDH2, INS, PECAM1, TCF7L2, FASN, CD36, RREB1, PROC, ME1, PON1, HSD11B1, EPO, VCAM1, ACE, GIP, TIMP2, FABP4, APPL1, PCSK9, SLC5A2, NFE2L2, OSM, TIMP1, TNFRSF11B, DCXR, HP, FABP2, FGF21
Column: 41598_2017_7238_MOESM5_ESM.xlsx-Supplementary_table_6-ABCA1
Caption: year. In case of markers or biomarkers, 2 genes each were studied in multiple (CXCL1**6**)  Supplementary Table 6

Genes (20): CXCL10, IRS2, PTGDS, GLUL, KLF10, LDLR, FOS, SOCS3, FASN, ERAP2, POSTN, SLC2A1, PPARG, CCN2, PTGS2, TNFAIP8, SGK3, SRC, IGF2, TSPO
Column: 41598_2017_7238_MOESM4_ESM.xlsx-Adipose_Tissue-GSE29226
Caption: illumina data microarray gene expression data for different tissues were accessed from the NCBI GEO16**5**  Supplementary Table 5

Genes (13): MPO, EBF2, ATF4, TXN, NPHS1, TFAM, IFNG, CCL5, NFE2, EDNRA, REG1A, INS, FABP5
Column: 41598_2017_7238_MOESM4_ESM.xlsx-Adipose_Tissue-GSE40234
Caption: illumina data microarray gene expression data for different tissues were accessed from the NCBI GEO16**5**  Supplementary Table 5

Genes (20): VEGFA, GAS1, USF2, TIMP1, TIMP2, RCAN1, RPS12, CD9, ABCG1, HSPA1B, COL8A2, PDE5A, THBS2, CACNA1H, COLEC12, TXN, ADK, IRAK1, ANGPTL2, BASP1
Column: 41598_2017_7238_MOESM4_ESM.xlsx-Skeletal_Muscle-GSE29221
Caption: illumina data microarray gene expression data for different tissues were accessed from the NCBI GEO16**5**  Supplementary Table 5

Genes (95): PDHX, CCL5, GCKR, TRPV4, SLC9A1, FKBP10, VDAC1, CITED2, MAFB, GIPR, CD74, ENG, ATP2A2, FGF21, PIK3CA, ACSL1, LEP, PTGER1, FOXA2, CD38, LTB4R2, CAT, HLA-A, BCL2, GLO1, TNFRSF1B, SIRT6, NFE2L2, NDUFS3, FGFR1, PDGFA, SRC, BAAT, LMNA, NUCB2, FABP5, PTGES, SLC2A2, RTN1, SOCS2, AMBP, EIF2AK3, HSPA1A, SERPINF2, PAK6, ACVRL1, TIMP2, PIP, KCNQ1, APOC1, PRKAA1, NGB, RHOD, CD4, CD68, AQP5, CX3CL1, STAT5A, CCR5, ENPP2, NOS1, HP, ITGAM, PGF, FOXO4, MRPL28, L1CAM, RHOA, ADRA2B, HNF4A, BDKRB2, PICK1, PRDX4, ALPK1, NFKBIA, NPPA, SOCS3, GREM1, APC, PTEN, CHIT1, XBP1, PDGFB, ALDH1A1, CD40, CDK7, APLNR, RBP4, HSPG2, THBS2, PRDX2, APOL1, COG2, CST3, HNF1B
Column: 41598_2017_7238_MOESM4_ESM.xlsx-Pancreas-GSE245742
Caption: illumina data microarray gene expression data for different tissues were accessed from the NCBI GEO16**5**  Supplementary Table 5

Genes (115): ID1, UHRF1, ROMO1, ADCYAP1, TRAF6, CST3, APPL1, MYD88, TUBB3, MIF, CYBA, LMNA, ROCK2, TIMM44, PRDX6, F2R, APC, PECAM1, CD247, PICK1, GDF15, APOC1, JAK2, CTSH, SLC2A3, TXN, NCALD, IGF1R, ELMO1, MMP16, ADAM10, MC4R, CISH, ERCC1, RREB1, HLA-DQA1, ERBB3, GAS6, TSPO, SIRT1, FTO, SLC2A2, TSC1, AKR1B10, PIK3CA, MRPL28, ERCC4, JAZF1, PDPK1, TRIB3, NUCB2, ANGPTL4, RBP1, EDNRA, CDKN1A, DCXR, ILK, FOLH1, ATM, SGK3, EIF4EBP1, MTHFR, PRKAA1, CLOCK, SYVN1, LIMK2, ZNF236, FABP2, COMT, AKR1B1, ENPP2, MAD2L2, SIRT6, CDKAL1, TRPC1, NR1H3, IGF2, GAP43, CNDP2, HDAC4, HSPB1, CAPN10, PRKCE, HNF4A, MAPK7, XIAP, TKT, STK11, CLEC11A, ATF4, NDUFS3, PSMD9, GCKR, HMOX1, SLC2A1, SRC, CITED2, ABO, FKBP8, G6PD, PROC, ATP2A2, IL18, CD9, NGF, NAGLU, RPS6KA6, ROCK1, RHOD, AKT1, ALDH2, NQO1, PRDX4, NR3C2, IRAK1
Column: 41598_2017_7238_MOESM4_ESM.xlsx-Pancreas-GSE38642
Caption: illumina data microarray gene expression data for different tissues were accessed from the NCBI GEO16**5**  Supplementary Table 5

Paper: PMC5537262
